Paper: PMC3350846
Gene lists read by software from the paper's tables and supplementary files (Rummagene). Names were converted to human gene symbols, whatever the organism studied; row order is not kept.

Column: NRP2012-246178.nxml--Biomarker
Caption: among the plasma, passive drool saliva, and filter paper saliva samples are presented in **Table 1**  Correlations of biomarkers among passive drool saliva, filter paper saliva, and plasma samplesIL-1βIL-1RAIL-2IL-4IL-5IL-6IL-7IL-8IL-9IL-10IL-12IL-13IL-15IL-17EotaxinBasic FGFG-CSFGM-CSFIFN-γIP-10MCP-1MIP-1αMIP-1βPDGF-BBRANTESVEGFTNF-α
Genes (15): IL6, IL10, IL5, IL15, IL4, VEGFA, IL13, CCL2, IL2, IL1B, CXCL10, IL7, IL9, CCL5, IL17A
